Paper: PMC11463827
Gene lists read by software from the paper's tables and supplementary files (Rummagene). Names were converted to human gene symbols, whatever the organism studied; row order is not kept.

Column: pone.0311824.s003.xlsx-Fig_1A-Unnamed_1
Genes (105): AAGAB, ACACA, ADRA1A, ADRA1B, ADRA1D, ADRB2, AHSA1, AKR1C3, AKT1, ALG5, ALPI, AMY2A, APC, AR, BAD, BAX, BCL2, BCL2L1, CASP3, CASP8, CASP9, CCNB1, CCND1, CCND2, CD40LG, CDK4, CDK6, CDKN1A, CFLAR, CHRM1, CHRM2, CHRM3, CHRM4, CHRNA2, CHRNA7, CYCS, CYP2B6, DPP4, DRD1, EEF1E1, EIF6, F10, F7, FCER2, FOS, FXYD2, GABRA1, GABRA2, GABRA3, GABRA5, HERC5, HIF1A, HMOX1, HTR2A, HTR3A, ICAM1, IFNG, IGF1R, IKBKG, IL13, IL2, IL4, INS, INSR, JUN, KCNH2, MAP2, MCL1, MDM2, MMP1, MMP9, MS4A2, NCOA2, NFKBIA, NQO1, ODC1, OPRM1, PDE3A, PGR, PIK3CG, PLAU, PON1, PRKACA, PRKCA, PRSS1, PSMD3, PSME3, PTGS1, PTGS2, RB1, RELA, RUNX1T1, RXRA, SCN5A, SERPINE1, SLC2A4, SLC5A5, SLC6A4, TGFB1, TNF, TOP2A, TP53, TRPM2, VEGFA, XIAP

Column: pone.0311824.s003.xlsx-Fig_1B_and_1C-Unnamed_1
Genes (67): ACACA, ADRA1A, ADRA1B, ADRA1D, ADRB2, AKT1, APC, AR, BAX, BCL2, BCL2L1, CASP3, CASP8, CASP9, CD40LG, CDK4, CDK6, CDKN1A, CHRM1, CHRM2, CHRM3, CHRM4, CHRNA7, COL18A1, CYCS, DRD1, FOS, HIF1A, HMOX1, HTR2A, HTR3A, ICAM1, IFNG, IGF1R, IKBKG, IL2, IL4, INS, INSR, JUN, KCNH2, MAP2, MCL1, MDM2, MMP1, MMP9, NFKBIA, NQO1, OPRM1, PIK3CG, PLAU, PON1, PRKACA, PRKCA, PRSS1, PSMD3, PTGS1, PTGS2, RB1, RELA, RXRA, SCN5A, SERPINE1, SLC6A4, TGFB1, TNF, TP53

Column: pone.0311824.s003.xlsx-Fig_1F-Unnamed_1; pone.0311824.s003.xlsx-Fig_1F-Unnamed_4
Genes (51): ADRA1A, ADRA1B, ADRA1D, ADRB2, AKT1, BAX, BCL2, BCL2L1, CASP3, CASP8, CASP9, CD40LG, CDK4, CDK6, CDKN1A, CHRM1, CHRM2, CHRM3, CHRNA7, CYCS, DRD1, FOS, HIF1A, HMOX1, HTR2A, ICAM1, IFNG, IGF1R, IKBKG, IL2, IL4, INS, INSR, JUN, MCL1, MDM2, MMP1, MMP9, NFKBIA, PIK3CG, PLAU, PRKACA, PRKCA, PTGS2, RELA, RXRA, SERPINE1, TGFB1, TNF, TP53, VEGFA
